Paper: PMC8649625
Source: Rummagene, which extracts columns of genes from supplementary tables. Genes are given as human symbols even where the study used another organism, and not in the table's order.

Column: Table_2.xlsx-X-rays_fdr_0_05-Gene_Symbol
Caption: (FDR-corrected p < 0.05) compared to control samples ( Figures 2A – E and **Supplementary Tables 2**)  Click here for additional data file
Genes (62): PPM1D, TIGAR, BAX, TMT1A, ANXA4, ZNF79, PRKAB1, PPP4R3A, POLR2A, CD70, IKBIP, ITPR2, TP53INP1, OR2G6, ARHGEF3, PANK1, TNFRSF10D, ANKRA2, XPC, MAP4K4, TRIAP1, LIG1, TM7SF3, FBXO22, ACER2, CDKN1A, PCNA, CCNG1, TNFSF8, CDC50A, CDS2, ZNF337, FDXR, BLOC1S2, MDM2, ACTA2, FAS, DDB2, EI24, TRIM22, ZMAT3, GADD45A, ASCC3, BRMS1L, DCP1B, TMEM68, PLCL2, EDA2R, RPS27L, ASTN2, APOBEC3C, PHPT1, PYHIN1, TNFSF4, TNFRSF10B, AEN, SESN1, SLC7A6OS, REV3L, POLH, APOBEC3H, SPATA18

Column: Table_2.xlsx-X-rays_fdr_0_05_FC_2-Gene_Symbol
Caption: (FDR-corrected p < 0.05) compared to control samples ( Figures 2A – E and **Supplementary Tables 2**)  Click here for additional data file
Genes (27): EDA2R, TNFRSF10D, DDB2, SESN1, PHPT1, FDXR, GADD45A, TNFRSF10B, TIGAR, AEN, ACTA2, TNFSF8, ACER2, CCNG1, BAX, FAS, DCP1B, ASCC3, RPS27L, TRIM22, CDC50A, MDM2, PCNA, ZMAT3, XPC, POLH, TRIAP1

Column: Table_2.xlsx-X-rays_only-Unnamed_0
Caption: (FDR-corrected p < 0.05) compared to control samples ( Figures 2A – E and **Supplementary Tables 2**)  Click here for additional data file
Genes (15): TMEM68, ITPR2, PPP4R3A, PANK1, BLOC1S2, BRMS1L, LIG1, TMT1A, ANKRA2, CDKN1A, CDS2, OR2G6, IKBIP, ZNF337, PLCL2

Column: Table_4.xlsx-Iron_FDR_0_05_no_FC-Gene_Symbol
Caption: we observed a prominent gene expression response after 8 h in our previous studies (**4**)  Click here for additional data file
Genes (75): FAS, ZFP3, TNFRSF10B, PRKAB1, ASTN2, ISG20, POLR2A, EDA2R, CD70, PALB2, SCIMP, TNFSF9, ZNF79, ARHGEF3, POLH, DCP1B, AFF3, TRIM22, PHPT1, ZMAT3, APOBEC3D, GADD45A, VWCE, RBM14, CCNG1, SESN1, XPC, TRIM32, FBXO22, PPM1D, TIGAR, APOBEC3C, GLS2, BAX, CD80, IGFBP4, RCSD1, TNFSF8, SESN2, RPS27L, ECE1, TNFSF4, MAP4K4, AEN, TRIAP1, AGBL5, TRIM38, FDXR, CHAF1B, PRKCE, SEMA7A, TP53INP1, APOBEC3F, PLK2, MOSPD1, NADSYN1, CHRNA6, DDB2, BCL2L1, TM7SF3, DHX58, ACTA2, REV3L, RPL13A, KCTD11, PRKCB, PCNA, DDB1, SUN2, UBASH3B, CDC50A, MDM2, RETSAT, S1PR4, PTP4A1

Column: Table_4.xlsx-Iron_fdr_0_05_FC_2-Gene_Symbol
Caption: we observed a prominent gene expression response after 8 h in our previous studies (**4**)  Click here for additional data file
Genes (19): TNFSF8, RPS27L, MDM2, FAS, PHPT1, POLH, XPC, FDXR, EDA2R, DDB2, TIGAR, CD80, ACTA2, PCNA, TNFSF4, TRIM22, TNFRSF10B, CHRNA6, AEN

Column: Table_4.xlsx-Iron_only-List_of_genes_differentially_expressed_in_response_to_iron_ion_irradiation_only
Caption: we observed a prominent gene expression response after 8 h in our previous studies (**4**)  Click here for additional data file
Genes (31): KCTD11, PRKCE, PALB2, TRIM32, UBASH3B, APOBEC3D, APOBEC3F, PRKCB, CHRNA6, RCSD1, CHAF1B, SEMA7A, S1PR4, RBM14, PLK2, SESN2, BCL2L1, SUN2, TRIM38, AGBL5, DDB1, TNFSF9, DHX58, SCIMP, ISG20, ZFP3, AFF3, MOSPD1, RPL13A, NADSYN1, CD80

Column: Table_1.docx-0-Gene
Caption: following genes: EDA2R, NDUFAF6, PTPN14 and VWCE. All primer sequences can be found in **Supplementary Table 1**  Click here for additional data file
Genes (11): GADD45A, MAMDC4, EDA2R, VWCE, PCNA, HPRT1, NDUFAF6, PTPN14, FDXR, RPS27L, PGK1

Column: Table_3.xlsx-Carbon_FDR_0_05-Gene_Symbol
Caption: Click here for additional data file
Genes (90): IL21R, RETSAT, FBXO22, BAX, ZMAT3, FCRL1, CD2, FDXR, C11orf24, NKX2-4, APOBEC3H, E2F7, TIGAR, TNFRSF10B, PPM1D, TRIM28, XPC, TMEM120B, TBXAS1, DDB2, ZNF79, MCUB, PHPT1, PLD2, APOBEC3C, POU2F1, GLS2, ACTA2, EDA2R, ANXA4, SPATA18, TP53INP1, TLNRD1, PRKAB1, PLAC8, LMO7, SLC7A6OS, PCNA, GRAMD2B, OR52N4, PSIP1, MDM2, GADD45A, OGT, PTP4A1, ACER2, VWCE, MGAT3, IGFBP4, OR56B1, POLR2A, OR52P1, ASCC3, ARHGEF3, MARCHF9, TNFSF4, PGD, AEN, EI24, TNFRSF10D, SYNJ1, CIC, RPS27L, GSS, PGRMC1, PTPN1, GCSAML, SEC24B, KLF10, POLH, CCNG1, TRIAP1, KCND3, SESN1, PXK, COG3, DENND2D, HHLA2, TNFSF8, ERCC6, SMYD3, CDKL1, F5, CDC50A, TJAP1, CKB, ECE1, PLEKHM3, HDAC6, PYHIN1

Column: Table_3.xlsx-Carbon_FC2_fdr_0_05-Gene_Symbol
Caption: Click here for additional data file
Genes (32): ACTA2, TP53INP1, TNFRSF10D, FDXR, TNFSF4, TNFSF8, APOBEC3H, XPC, RPS27L, AEN, TNFRSF10B, EDA2R, MDM2, OR56B1, ZMAT3, PCNA, POLH, ZNF79, SESN1, PHPT1, OR52N4, GADD45A, SLC7A6OS, ACER2, DDB2, BAX, ASCC3, VWCE, TIGAR, GLS2, TRIAP1, CCNG1

Column: Table_3.xlsx-Carbon_only-List_of_genes_differentially_expressed_in_response_to_carbon_ion_irradiation_only
Caption: Click here for additional data file
Genes (45): PLD2, CIC, PGRMC1, PLAC8, POU2F1, NKX2-4, PTPN1, TMEM120B, OR52N4, COG3, TLNRD1, FCRL1, C11orf24, HHLA2, GSS, GRAMD2B, CKB, SMYD3, MGAT3, MCUB, GCSAML, TJAP1, OGT, PGD, DENND2D, IL21R, CDKL1, OR52P1, PSIP1, KCND3, KLF10, SYNJ1, PLEKHM3, PXK, E2F7, SEC24B, MARCHF9, F5, LMO7, OR56B1, HDAC6, TBXAS1, CD2, TRIM28, ERCC6
